Paper: PMC12517509 (part 2 of 2)
Gene lists read by software from the paper's tables and supplementary files (Rummagene). Names were converted to human gene symbols, whatever the organism studied; row order is not kept.

Column: pcbi.1013566.s003.xlsx-GSE28735-Unnamed_2
Genes (1202): FAR2, TMOD1, ST8SIA3, CLDN18, KIF18A, SFRP5, GPT2, MAP2, APOLD1, ADAM9, EPHX2, LAPTM5, DSG3, CXXC4, SNTG2, SYTL2, LGALS1, SCD5, ANKRD22, KIF1A, LONRF2, GSTA2, CD109, MAT1A, IFI27, SCTR, OR10G9, MMP13, C6, ADAMTS12, SERPINB5, SLC22A3, BEX1, CNKSR3, KCNN4, SH3PXD2B, PGM2L1, FAP, IL1RN, CACHD1, OGN, PLAUR, TXN, ANGPT2, SRGAP2C, NFIA, CCL20, SCEL, PBLD, TANC2, TCN1, CAPG, PKHD1, AMY2A, TFF3, KLK6, ADH1A, GCNT3, INHBA, ABCA1, MICAL2, ST14, AP1S3, IFI16, SAMD9, CHEK1, HOOK1, GJB2, ERAP2, PDZK1, SCIN, ITGB6, TSPAN15, CD9, TRPV6, RACGAP1, SACK1A, EPSTI1, SLC39A8, VIPR2, CTSS, FERMT1, RNF212, KLB, ENTPD1, PCDHB5, COL11A1, RHOF, SFRP4, LRRN1, COL8A1, DPT, HOXB5, ACTN4, MST1R, IL22RA1, OSMR, B3GALT5, S100A14, SLCO4A1, MPV17L, FBN1, IL2RG, CENPI, DCBLD2, SPATS2L, CD68, SLC9B2, ADAM19, ASPA, HEPH, SLC16A7, ESRRG, CYP3A5, PLXDC2, SULT1C2, FANCI, SSR4, SACK1D, CERS6, ARL14, MCU, CYP2S1, UBE2T, CHAD, BUB1, MXRA5, PSAT1, C1GALT1, OAS1, DPYSL3, APLP1, FAM47E, TPM4, RUNX1, CTSK, PLAU, OAS3, MT1G, LYVE1, NEURL1, TPM2, CALU, SAMD12, GXYLT2, ASPN, LGALS2, RUNX2, SLC25A24, PALLD, PTTG1IP, NRCAM, NCAPG2, RRAS, PAK3, RELN, DSC3, ITPR3, GUCA1C, NR1I2, DDX60L, SLC4A4, PRDM1, PKM, AP3M2, IL6, PLTP, OLFML2B, NT5DC2, CLDN4, CAMK2N1, CPA2, CADPS, LRRC15, PLA2R1, S100A16, CTTN, BPIFB1, NMUR2, SGPP2, SLPI, MUC1, TIMP1, DNAJC12, SLC39A5, UGT2B11, C2CD4B, MARCO, TNFSF4, GOLM1, TBC1D30, CTRC, SPP1, C7, DUOX2, PNLIPRP2, SGK1, SLC1A2, C2, PTK7, PLA2G1B, IL20RB, IAPP, CYB5A, HUNK, ARL4C, FAM3B, SFTA2, RAB31, GIPC2, APOBEC2, FRMD6, BUB1B, SPARC, MYC, LPCAT2, HLF, OR8D4, SLC7A2, SST, EDIL3, KRT7, MYO1E, TIMP2, CDCA7, PTK6, SNAP25, FOXL1, DUSP10, ZDHHC7, CTRL, PDCD4, PLAC8, NCF2, FNDC1, RAP1GAP, COL5A1, ACTB, HK2, FABP4, CALD1, AZGP1, LTBP1, ADHFE1, LCN2, SLC19A2, PARP9, CD36, PI3, CELSR1, SEMA3A, CARD11, ERN2, GCOM1, LEF1, SQLE, KCNMB2, LAMB3, SLC38A3, SLIT3, SYBU, GSDMC, CORO1C, CYP24A1, SFRP2, ADAM10, FXYD2, ECI2, PLIN1, CD82, IFI44, FABP3, SGIP1, MMP2, PM20D1, TGM2, LRP1, CAPN2, SLC20A1, ITGB3, KSR1, EPYC, PBX1, MBOAT2, SLC16A4, P4HA1, PRKCI, ECM1, PRKAR2B, SLC30A8, AQP8, SRPX2, PLCB1, RAI14, PDE3B, CEP55, KRT16, CTNNB1, ANGPTL1, PAIP2B, DOCK5, SCG3, MX1, SLC6A14, LBH, THBS2, S100A11, VCL, CYP2C18, PRDX4, ATP2A3, FREM1, LY6E, CST2, ZDBF2, XKR9, LAD1, CRABP2, PXDN, KRT19, BCL11A, EML5, PTPRR, TMEM45A, LRCH1, EPHX4, CELA2B, PHYHIPL, INA, PPFIBP1, TRIM31, TMEM97, FLRT2, GABRP, HHEX, C1orf116, HPN, NET1, DTNA, SLC3A1, IFRD1, TRIO, ELOVL1, FOSB, COL12A1, ERP27, CAPRIN2, CMTM3, ALDH1L2, BTG2, AHNAK2, ATP8A1, TMPRSS4, ACADL, MYOM1, VSIG1, ITGA2, CEACAM1, PLA2G10, COL17A1, GPD1, FAM3D, S100A6, SLC2A3, HPGD, PLS3, CLIP4, CEACAM5, PDE8B, NCAPG, AQP1, PDLIM3, RHBDL2, PCSK1, SDC1, VEPH1, AKAP7, EPHX1, SERPINH1, SPINK5, ATP10A, SEMA3C, GJC3, TMEM88, TRHDE, TREM1, FN1, SERPINA5, ENO1, RGS1, TNFAIP6, G6PC2, ANO1, GNMT, ADAM28, SPOCK1, PPEF1, ANLN, SPRR1B, TSPAN7, FXYD3, PARP14, GDA, BAIAP2L1, TMSB10, TFAP2A, LAMA4, KCNK1, RFX6, MUC5B, ENO2, S100A2, ITIH4, KCNAB1, NEK2, PDLIM7, KIF26B, DDX60, TIFA, DEFB1, SCAMP5, ALDH1A1, FLNA, RIC3, GSTA4, GPC3, MKI67, PELI2, TTN, TC2N, GALNT16, CRIP1, ANXA3, LGALS4, SHCBP1, FAM177B, CDCP1, LAMA3, ASPM, VTCN1, GBP2, CHGB, RAP1GAP2, PARM1, RHPN2, AEBP1, CHGA, ZNF532, IL1R2, C1QTNF3, ANKRD1, MMP7, SLC4A11, DPY19L1, TCEA3, SLC9A2, ADH1C, TNC, ABCA12, SLC7A7, SERPINB9, TRIM16, STIL, RASGRF2, GPHA2, MYOF, CUZD1, EFNA5, KLF5, COBLL1, MFSD2A, DLGAP5, NOSTRIN, GRB14, SLC16A12, RAB34, LYZ, SHROOM3, E2F7, ZNF737, TNXB, ACTA2, GRIA2, CKS2, POF1B, SERPINB3, HOXB6, WNT5A, SPDL1, GPAM, SLC35G1, ALOX5AP, BGN, MCOLN3, PFKP, UBD, AGR2, COCH, RAET1L, GMNN, SLC4A10, RASD1, IFI44L, CDA, CDH13, SCNN1A, A1CF, PDK4, COL10A1, CCNB1, KRT8, TMEM45B, COL4A1, COL1A1, HSPA4L, KLHL13, PNLIPRP1, GATA4, EGLN3, CDH17, CRAT, DMBT1, FRMD5, MTMR7, SLC44A1, CENPK, PLEK2, MACC1, MUC4, CDK1, EXO1, ITGAV, AHR, PLS1, GSTA1, CTRB2, VLDLR, CCNB2, MUC16, ITGA3, LIFR, ZNF860, B3GNT5, SLC39A10, GAN, PPFIA2, CATSPERB, TFPI2, PTPRN, MMP3, CTTNBP2, GPRC5A, COLGALT1, CORIN, MSN, RAB25, NHS, AFAP1, HK1, ADAMTS6, PPY, GBP1, HKDC1, KCNJ3, CXCL12, CCL2, MPZL2, MOXD1, IFI6, ID1, PPP1R1A, KLK1, IGFBP2, ARHGAP26, MAL2, ARHGDIG, IMPA2, CERS4, IGF2BP2, SPINK1, MET, MOCOS, ADAM22, PTF1A, HBA2, PEX5L, LMO3, IRAK3, KRT18, NRP2, MLPH, ITGBL1, WNT2, MUC15, C5orf46, PRSS2, ACACB, CBS, NEUROD1, KRT6A, PRLR, FCGR2A, PLAT, SV2B, ADH1B, ITGA5, OSBPL3, UNC80, CDH3, GAD2, WDHD1, TSPAN5, CEL, CPEB3, EMCN, NT5E, ANPEP, UNC5B, GPR155, SFRP1, SERPINI1, CEP170, GALE, MALL, NOL4, PSMB9, TPX2, S100P, DSC2, CORO2A, USP54, F8, HLA-DQA1, TMC7, TRIM29, CDC6, MMRN1, DTL, PTPRN2, NQO1, PGK1, HEPACAM2, MGAT4A, EPS8L3, CHST9, MTMR11, THRSP, CELA2A, RGN, GATM, CGNL1, CXCL10, CA9, NUF2, FANCD2, GPX8, STAT2, GKAP1, FXYD5, TES, PDIA2, TBC1D2, FER1L6, CELA3A, LPCAT4, AQP9, THY1, GC, NUCB2, KPNA7, SEC11C, MPPED2, JUP, CTSV, ZNF185, GPX2, IL1RAP, SUGCT, GSDMB, LGALS3, MRC1, PCSK2, ALDOC, TM4SF1, PRSS3, DNTTIP1, MCM4, KRT6B, ITIH5, HILPDA, RASAL2, EFNA1, EPS8, HTATIP2, FKBP11, NR3C2, LAMP5, TTR, NPC1, LIF, ST6GALNAC1, CTH, SIDT2, SEMA6A, B3GNT3, MXD1, MKNK1, BHLHA15, KCNJ16, NCAM1, IL18, SERPINA6, CECR2, NR5A2, MEIS1, TYMS, IGFL2, SYCN, TF, FGL1, NPR3, TLL1, ATRNL1, SLC24A3, ASAP2, FIGN, CLIC1, SKAP2, TSPAN8, ACTG2, STYK1, MYEF2, HFM1, MFAP5, ELF3, CTSE, DLK1, FBXL2, SLC43A1, SEC14L2, PABPC4, GAPDH, DNASE1, SERPINI2, CHML, SLC24A2, SOX6, BHLHE40, FAT1, VSIG2, PCDH7, CACNB2, MMP9, PARP4, CST1, SPRR3, OAS2, PNLIP, NCEH1, XDH, CD55, SLC2A1, GAS2, MUC3A, PPARG, POSTN, WNK2, CDH2, RSAD2, MMP14, CTNND2, TOP2A, JADE1, SETBP1, TCEAL2, VCAN, AGMO, PHGDH, SLC17A4, DPEP1, CKMT1B, ANTXR1, ARHGAP24, CELA3B, HTRA3, CLRN3, KRT14, MSLN, CP, TMEM154, SEL1L, ACAT1, NR4A3, GALNT3, DPP10, SACK1B, FGD6, RAB26, SIM2, IGF2BP3, RBPJL, ALB, CCDC110, TSC22D1, COXFA4L3, KRT23, FLT3, DCDC2, GPR87, ABHD17C, AREG, BICD1, XAF1, TGFBI, LMO7, SKIL, BST2, CDHR2, LDHA, GBP5, AQP12B, LAMC2, TRIP10, TNIK, TNS4, CYP39A1, APOH, OR4D5, OSBPL10, FUT3, CGN, SLFN13, CEMIP, TFF1, HHIP, EGF, HMGCLL1, RUMY2, PDGFD, KAT2B, NR4A1, CCDC141, ZNFX1, RNASE1, TMC5, CPA1, ABCA8, GDAP1, TMT1A, DHRS9, PLEC, TPST2, EPHA2, SLCO1B3, ENC1, SCN7A, ST18, UNC79, COL5A2, RAB23, SLC35F2, WDR17, REG3G, MGLL, NRG4, PDGFRB, SDCBP2, ABCC3, ECE2, TAP1, NPY1R, NDNF, ESM1, KLKB1, CAPN9, EPB41L4B, SLC26A9, IFITM10, SEMA7A, SDK1, RGS2, AK4, PRC1, CRYBA2, F11, HSD17B6, DIO2, RNF128, CCNA2, KIF13B, SULF2, PLEKHG1, MYEOV, MYO3A, KIF11, MMP1, RALA, GLS2, ETV1, SLC16A10, TRAK1, CTHRC1, CHRDL1, TSPAN1, PRR5L, XRCC4, FOXQ1, CCL18, POC1B-GALNT4, ITGB4, FBXO32, MMP12, KCND2, ERBB4, PRRX1, IGFBP3, SPTLC2, CXCL8, MISP, CYP2C19, PTPRS, MSMO1, SHISA2, NMU, MME, ONECUT1, ITGA11, TRIP13, MYH14, CLU, GRB10, XBP1, GRPR, COL4A2, MYRIP, A2ML1, FUT2, SLC7A11, ZBTB16, CDH11, COL3A1, KYNU, SDR16C5, SVEP1, ACVR1C, SAMD9L, GRHL1, ZC2HC1A, EPB41L5, CFTR, ABAT, PGA3, NDC80, CHN2, TTLL7, COMP, ATP2C2, BRIP1, EDNRA, F5, MFAP2, ABCA10, KIF4A, SLC41A1, VSNL1, SLC16A3, GALNT5, SULF1, GREB1L, ENAM, IGFBP5, ECT2, BACE1, TRIM59, COL6A6, MX2, ANXA2, NAA16, ADAM12, APLP2, MIA, DENND3, PAX6, PTPN12, RAD51AP1, LOX, REG1A, TMED6, EPHA4, CEACAM6, SPX, RND3, NTM, FHL2, AOX1, SEMA6D, FBXW12, REG1B, AMBP, VILL, PDPN, PROX1, NTRK2, RPH3AL, FRRS1, SERPINA1, HMCN1, HOMER2, ITGB5, IFI30, TUFT1, KLK7, ACSM3, EZR, GPSM2, MFGE8, SATB1, MUC17, IGF1, CACNB3, SERPINB2, FCGR3A, ABCC8, CD80, PRSS1, SLC30A2, ADIPOQ, FOXP2, HLA-F, EHF, MT1F, STAT1, LIPH, KIF14, IRF6, MMP11, ANXA8, ARMC9, ANKRD62, TFF2, LGALS3BP, UBE2C, ANTXR2, GPC6, TGFBR3, CKMT1A, ANKEF1, DAPP1, GREM1, UBASH3B, APOL1, TNFRSF10A, DCBLD1, SMURF1, SCG5, MT1H, CHRM3, STXBP6, CCDC69, PLXNA1, AMY2B, TUBA1C, PLA2G7, SPRR1A, FAM171A1, CFL1, S100A10, BCL2L1, DGKH, SLC25A27, AMIGO2, BIRC3, ADM, MUC13, PLXNC1, DKK1, GBP4, FOXM1, SLC6A16, UGT2B15, DSG2, ADCY1, SEC23A, OCIAD2, SCGN, LPAR3, HBB, MATN3, PRR11, ACSL5, P2RX1, FGF14, MT1M, PLCXD3, TGFB2, RAB3C, ABCA5, PDGFC, SALL4, GP2, KIF12, SORBS2, CYP4V2, LARP1B, SLC16A1, CENPF, NPSR1, PERP, ECHDC3, COL6A3, PYGB, STXBP5L, NFIB, SDC4, BRSK2, NR4A2, UGT1A1, CAP1, CTNNA1, CHST11, ASB9, SRPX, ADAMTS1, FGF10, EFNB2, ARHGAP42, OLR1, LRRC8A, DEPDC1B, SLC11A1, REEP3, COL1A2, SULT1B1, KIF23, INPP4B, SLC2A2, MELK, NUAK1, DDC, ADTRP, CLPS, CLEC5A, TMPRSS3, SLC44A4, STRA6, PDE3A, C5, VDR, STK33, PAH, WFDC2, ENTPD3, LUM, BCL2L15, FLNB, ABLIM3, SLAIN1, ANO5, GAMT, FBLN5, TINAGL1, MAP4K4, CXCL5, IDO1, CPB1, PLOD3, NOX4, SFN, GPX3, SLC6A6, STEAP4, SYT4, PADI1, BMP5, LOXL2, ARPC1B, LGR5, ANXA10, RBP1, REG3A, BNIP3, RTKN2, ADAMTSL3, FAM184A, LEMD1, BCAS1, GPNMB, PMEPA1, ANXA1, CFC1B, ACTN1, PGAP1, AGR3, GCNT4, ERV3-1, HOXB3, CTSB, RYR2, DIRAS3, DENND4A, KRT17, USP2

Column: pcbi.1013566.s003.xlsx-BothUP-S1_Data_Differentially_expressed_genes_analysis_and_intersection_results_of_7_geo_datasets
Genes (173): THBS2, S100P, MXD1, GPRC5A, IFI44L, EPHA4, ANLN, ANXA2, MMP7, S100A10, CD109, COMP, COL5A2, COL10A1, SLPI, B3GNT3, IFI6, ADAM10, LTBP1, MGLL, IL18, HLA-F, RHPN2, AHNAK2, DUOX2, CORO2A, TSPAN5, NCF2, GCNT3, EFNB2, S100A6, PLAU, CD55, LAD1, MALL, CAMK2N1, TMPRSS4, SULF2, PLEK2, PMEPA1, IDO1, SKIL, FBXO32, LOXL2, COXFA4L3, HEPH, KRT23, FCGR3A, GJB2, GPX8, OAS3, SQLE, TBC1D2, XAF1, SAMD9, AREG, ITGBL1, CAPG, TNFSF4, TOP2A, CDH3, TRIM29, PERP, RAB31, COL4A2, CEP55, DDX60, MX1, ACSL5, SPOCK1, IFI44, CTSE, LAMB3, ANTXR1, KRT7, PLAT, COL12A1, JUP, INHBA, COL1A1, GPX2, HK2, TRIM59, TGM2, ID1, LMO7, DCBLD2, CLIC1, OCIAD2, FN1, NUF2, ANXA3, MMP9, CP, PLAUR, SLC2A1, LAMC2, TMEM45B, EGLN3, KCNN4, MBOAT2, FAP, MAL2, BIRC3, ATP2C2, MET, SEMA3C, MMP11, CDH11, IGF2BP3, COL1A2, SPARC, VCAN, F5, B3GNT5, KCNK1, DKK1, KRT19, ST6GALNAC1, AHR, FGD6, SAMD9L, ASAP2, PLA2G7, PALLD, DLGAP5, TSPAN1, COL5A1, TSPAN8, IGFBP3, HOXB6, IFI27, CAPN2, C1GALT1, CENPF, DAPP1, UBE2T, SFN, RGS1, SFRP4, IL1R2, FXYD3, MMP1, COL3A1, SRPX2, MYEOV, IL1RN, SFRP2, ACTA2, CALU, TMSB10, NQO1, MLPH, PLAC8, TNS4, S100A14, ANXA1, DPYSL3, ADAM9, CTHRC1, CTSK, SDC1, LEF1, CXCL5, MYOF, AP1S3, DHRS9, FHL2, SLC39A10, OAS1, TFF1, GABRP, BUB1

Column: pcbi.1013566.s003.xlsx-BothDown-S1_Data_Differentially_expressed_genes_analysis_and_intersection_results_of_7_geo_datasets
Genes (64): MT1H, AOX1, BACE1, ZBTB16, FAM3B, GPHA2, PAIP2B, MT1F, SEC11C, CLU, EPHX2, BTG2, MAT1A, VIPR2, ALB, TPST2, PRSS1, GATM, TMEM97, BEX1, GSTA2, TCEA3, GPT2, BNIP3, IL22RA1, GMNN, LGALS2, APOH, PDK4, SLC43A1, PRSS3, GAMT, CBS, CXCL12, PDCD4, AMBP, CYB5A, EPHX1, LIFR, FKBP11, ABAT, SERPINA5, CLPS, IAPP, A1CF, XBP1, CTH, PHGDH, PDIA2, SORBS2, RBP1, AQP1, P2RX1, HPN, RGN, NUCB2, MT1G, MT1M, SLC39A5, CTNND2, KLK1, SLC30A2, AZGP1, ALDH1A1
